Paper: PMC5367783
Gene lists read by software from the paper's tables and supplementary files (Rummagene). Names were converted to human gene symbols, whatever the organism studied; row order is not kept.

Column: pone.0173756.s004.docx-0-Gene_symbol
Caption: (Table 1). A total of eleven miR-205-5p binding sites were identified using this approach (**S1 Table**)  miR-205-5p binding sites and estimated folding energy for the predicted targets.(DOCX)  Click here for additional data file
Genes (7): BASP1 ENO2 FCMR MMP3 PTPRN2 SOCS3 TGFB1
